Paper: PMC3670604
Source: Rummagene, which extracts columns of genes from supplementary tables. Genes are given as human symbols even where the study used another organism, and not in the table's order.

Column: v1.xml-Table_1-Gene_symbol
Genes (101): LGALS3BP, BTF3, HIBCH, HSPA9, CTSD, NAXE, POFUT1, PRKCSH, ILF2, HSP90AA1, TRAP1, CMBL, NACA, ABHD10, RAB11B, PARP1, NONO, SUMF2, HNRNPD, ANXA5, P3H1, ERO1A, LDHB, RPN2, HNRNPAB, SSBP1, CLU, CCT5, EIF4A1, SLC25A6, SOD2, ERP29, P4HB, LMNA, AIFM1, TOR1B, HEXA, CFAP45, HNRNPDL, GLB1, PGK1, HNRNPA1, PSMB3, TOR1A, CALR, PCBP2, TMX1, HSP90B1, ENO1, PSMB4, HNRNPR, PRDX3, MSI2, YWHAE, PDIA4, PPIA, HSPA1A, MATR3, PRDX4, FKBP10, ANXA2, S100A4, CFL1, HNRNPH3, RPLP2, PKM, ALDOA, H2AX, SYNCRIP, HNRNPC, PEF1, PDCD6, CPS1, ELAVL1, P4HA2, VPS35, EEF1B2, TXNDC12, HSD17B10, TKT, PABPC1, YWHAZ, PLOD1, PDIA6, PTGES2, H4C14, MSN, ANXA6, VAT1, HSPA1L, RPS10, RMDN1, CALM2, YWHAB, PRDX6, EIF2S2, GANAB, HYOU1, ANXA4, HNRNPA2B1, ALYREF
